Paper: PMC7156482
Gene lists read by software from the paper's tables and supplementary files (Rummagene). Names were converted to human gene symbols, whatever the organism studied; row order is not kept.

Column: 41598_2020_Article_63148.nxml--Gene
Caption: PLAU, SFTPA2, CCL26, DKK1, GAST, PDGFA and STC1 were negatively correlated with OS (Table **3A**)  The coefficients and HR values of prognosis-associated IRGs included in the prognosis prediction modelPLAUSFTPA2CCL26SEMA3GDKK1GASTGNRH1PDGFASTC1ZAP70GeneTNFRSF4SH2D1A
Genes (12): CCL26, DKK1, GAST, GNRH1, PDGFA, PLAU, SEMA3G, SFTPA2, SH2D1A, STC1, TNFRSF4, ZAP70

Column: 41598_2020_63148_MOESM8_ESM.xlsx-Sheet1-AZGP1
Caption: Supplementary information8
Genes (1360): A2M, ABCC4, ACKR1, ACKR3, ACO1, ACTA1, ACTG1, ACVR1B, ACVR1C, ACVR2A, ACVR2B, ACVRL1, ADA2, ADAR, ADCYAP1R1, ADIPOQ, ADIPOR1, ADIPOR2, ADM, ADM2, ADRB1, ADRB2, ADRM1, AEN, AGER, AGRP, AGT, AGTR1, AGTR2, AHNAK, AIMP1, AKT1, AKT2, AKT3, ALB, AMBN, AMELX, AMH, AMHR2, ANGPT1, ANGPT4, ANGPTL1, ANGPTL2, ANGPTL3, ANGPTL4, ANGPTL5, ANGPTL6, ANGPTL7, ANOS1, ANXA6, AP3B1, APLN, APLNR, APOBEC3A, APOBEC3C, APOBEC3F, APOBEC3G, APOBEC3H, APOD, APOH, APOM, AQP9, AR, ARAF, AREG, ARG2, ARRB1, ARTN, AVP, AVPR1A, AVPR1B, AVPR2, AZU1, B2M, BACH2, BCL10, BCL3, BDNF, BECN1, BID, BIRC5, BLNK, BMP1, BMP10, BMP15, BMP2, BMP3, BMP4, BMP5, BMP6, BMP7, BMP8A, BMP8B, BMPR1A, BMPR1B, BMPR2, BPHL, BPI, BPIFA1, BPIFA2, BPIFA3, BPIFB1, BPIFB2, BPIFB3, BPIFB4, BPIFB6, BPIFC, BRAF, BRD8, BST2, BTC, BTK, C3, C3AR1, C5, C5AR1, C5AR2, C8G, CACYBP, CALCA, CALCB, CALCR, CALCRL, CALR, CAMP, CANX, CARD11, CASP3, CAT, CBL, CBLB, CBLC, CCK, CCL1, CCL11, CCL13, CCL14, CCL15, CCL16, CCL17, CCL18, CCL19, CCL2, CCL20, CCL21, CCL22, CCL23, CCL24, CCL25, CCL26, CCL27, CCL28, CCL3, CCL3L1, CCL3L3, CCL4, CCL4L1, CCL4L2, CCL5, CCL7, CCL8, CCN1, CCN2, CCR1, CCR10, CCR3, CCR4, CCR5, CCR6, CCR7, CCR8, CCR9, CCRL2, CD14, CD19, CD1A, CD1B, CD1C, CD1D, CD1E, CD209, CD22, CD244, CD247, CD28, CD320, CD3D, CD3E, CD3G, CD4, CD40, CD40LG, CD48, CD70, CD72, CD74, CD79A, CD79B, CD81, CD86, CD8A, CD8B, CDC42, CDH1, CDK4, CDNF, CELA1, CER1, CETP, CGA, CGB1, CGB2, CGB5, CGB7, CGB8, CHGA, CHGB, CHIT1, CHP2, CHUK, CIITA, CKLF, CLCF1, CLDN4, CLEC11A, CLEC4M, CMA1, CMKLR1, CMTM1, CMTM2, CMTM3, CMTM4, CMTM5, CMTM6, CMTM7, CMTM8, CNTF, CNTFR, COLEC10, COLEC12, CORT, CR2, CRABP1, CRABP2, CREB1, CRH, CRHR1, CRHR2, CRIM1, CRIPTO, CRIPTO3, CRLF1, CRLF2, CRLF3, CRP, CSF1, CSF1R, CSF2, CSF2RA, CSF2RB, CSF3, CSF3R, CSH1, CSH2, CSHL1, CSK, CSPG5, CSRP1, CST4, CTF1, CTLA4, CTSB, CTSE, CTSG, CTSL, CTSS, CX3CL1, CX3CR1, CXCL1, CXCL10, CXCL11, CXCL12, CXCL13, CXCL14, CXCL16, CXCL17, CXCL2, CXCL3, CXCL5, CXCL6, CXCL8, CXCL9, CXCR2, CXCR3, CXCR4, CXCR5, CXCR6, CYBB, CYLD, CYSLTR1, CYSLTR2, DAXX, DCD, DCK, DDX17, DEFA1, DEFA3, DEFA4, DEFA5, DEFA6, DEFB1, DEFB103A, DEFB103B, DEFB104A, DEFB104B, DEFB105A, DEFB105B, DEFB106A, DEFB106B, DEFB107A, DEFB107B, DEFB108B, DEFB110, DEFB112, DEFB113, DEFB114, DEFB115, DEFB116, DEFB118, DEFB119, DEFB121, DEFB123, DEFB124, DEFB125, DEFB126, DEFB127, DEFB128, DEFB129, DEFB130A, DEFB131A, DEFB132, DEFB134, DEFB136, DEFB4B, DES, DHX58, DKK1, DLL4, DMBT1, DUOX1, DUOX2, EBI3, ECD, ECPAS, EDN1, EDN2, EDN3, EDNRA, EDNRB, EED, EGF, EGFR, EIF2AK2, ELANE, ELAVL1, ELN, ENG, EPGN, EPO, EPOR, EPPIN, ERAP1, ERAP2, EREG, ESM1, ESR1, ESR2, ESRRA, ESRRB, ESRRG, F2R, F2RL1, FABP12, FABP2, FABP3, FABP4, FABP5, FABP6, FABP7, FABP9, FAM3B, FAM3C, FAM3D, FAS, FASLG, FCER1G, FCGR2B, FCGR3A, FCGR3B, FCGRT, FCN2, FGA, FGF1, FGF10, FGF11, FGF12, FGF13, FGF14, FGF16, FGF17, FGF18, FGF19, FGF2, FGF20, FGF21, FGF22, FGF23, FGF3, FGF4, FGF5, FGF6, FGF7, FGF8, FGF9, FGFR1, FGFR2, FGFR3, FGFR4, FGFRL1, FGR, FIGNL2, FLT1, FLT3, FLT3LG, FLT4, FOS, FPR1, FPR2, FSHB, FSHR, FURIN, FYN, GAL, GALP, GALR2, GALR3, GAST, GBP2, GCG, GCGR, GDF1, GDF10, GDF11, GDF15, GDF2, GDF3, GDF5, GDF6, GDF7, GDF9, GDNF, GFAP, GH1, GH2, GHR, GHRH, GHRHR, GHRL, GHSR, GIP, GIPR, GKN1, GLP1R, GLP2R, GMFB, GMFG, GNAI1, GNLY, GNRH1, GNRH2, GNRHR, GPER1, GPHA2, GPHB5, GPI, GPR17, GPR32, GPR33, GRAP2, GRB2, GREM1, GREM2, GRK2, GRN, GRP, GSK3B, GUCA2A, GZMB, HAMP, HBEGF, HCK, HCST, HDAC1, HDGF, HDGFL3, HFE, HGF, HJV, HLA-A, HLA-B, HLA-C, HLA-DMA, HLA-DMB, HLA-DOA, HLA-DOB, HLA-DPA1, HLA-DPB1, HLA-DQA1, HLA-DQA2, HLA-DQB1, HLA-DRA, HLA-DRB1, HLA-DRB3, HLA-DRB4, HLA-DRB5, HLA-E, HLA-F, HLA-G, HMGB1, HMOX1, HNF4A, HNF4G, HRAS, HRG, HSP90AA1, HSP90AB1, HSPA1A, HSPA1B, HSPA1L, HSPA2, HSPA4, HSPA5, HSPA6, HSPA8, HTN1, HTN3, HTR1A, HTR3A, HTR3B, HTR3C, HTR3D, HTR3E, IAPP, ICAM1, ICAM2, ICOS, IDO1, IFI30, IFIH1, IFITM1, IFNA1, IFNA10, IFNA13, IFNA14, IFNA16, IFNA17, IFNA2, IFNA21, IFNA4, IFNA5, IFNA6, IFNA7, IFNA8, IFNAR1, IFNAR2, IFNB1, IFNE, IFNG, IFNGR1, IFNGR2, IFNK, IFNL1, IFNL2, IFNL3, IFNLR1, IFNW1, IGF1, IGF1R, IGF2, IGF2R, IGH, IGK, IGL, IKBKB, IKBKE, IKBKG, IL10, IL10RA, IL10RB, IL11, IL11RA, IL12A, IL12B, IL12RB1, IL12RB2, IL13, IL13RA1, IL13RA2, IL15, IL15RA, IL16, IL17A, IL17B, IL17C, IL17D, IL17F, IL17RA, IL17RB, IL17RC, IL17RD, IL17RE, IL18, IL18R1, IL18RAP, IL19, IL1A, IL1B, IL1R1, IL1R2, IL1RAP, IL1RN, IL2, IL20, IL20RA, IL20RB, IL21, IL21R, IL22, IL22RA1, IL22RA2, IL23A, IL23R, IL24, IL25, IL26, IL27, IL27RA, IL2RA, IL2RB, IL2RG, IL3, IL31, IL31RA, IL32, IL33, IL33R, IL34, IL36A, IL36B, IL36G, IL36R, IL36RN, IL37, IL38, IL3RA, IL4, IL4R, IL5, IL5RA, IL6, IL6R, IL6ST, IL7, IL7R, IL9, IL9R, ILK, INHA, INHBA, INHBB, INHBC, INHBE, INPP5D, INS, INS-IGF2, INSL3, INSL4, INSL5, INSL6, INSR, IREB2, IRF1, IRF3, IRF5, IRF7, IRF9, ISG15, ISG20, ISG20L2, ITGAL, ITGAV, ITGB2, ITK, JAG1, JAG2, JAK1, JAK2, JUN, JUND, KCNH2, KDR, KIR2DL1, KIR2DL2, KIR2DL3, KIR2DL4, KIR2DL5A, KIR2DS1, KIR2DS3, KIR2DS4, KIR2DS5, KIR3DL1, KIR3DL2, KIR3DL3, KITLG, KL, KLKB1, KLRC1, KLRC2, KLRC3, KLRC4, KLRD1, KLRK1, KNG1, KRAS, LACRT, LALBA, LANCL1, LAT, LBP, LCK, LCN1, LCN10, LCN12, LCN15, LCN2, LCN6, LCN8, LCN9, LCNL1, LCP2, LEAP2, LECT2, LEFTY1, LEFTY2, LEP, LEPR, LGMN, LGR4, LGR5, LGR6, LHB, LHCGR, LIF, LIFR, LILRB3, LIMS1, LMBR1, LMBR1L, LOC102724971, LOC105379528, LPA, LRP1, LRSAM1, LTA, LTB, LTB4R, LTB4R2, LTBP1, LTBP2, LTBP3, LTBP4, LTBR, LTF, LYN, LYZ, MALT1, MANF, MAP2K1, MAP2K2, MAP3K14, MAP3K8, MAPK1, MAPK14, MAPK3, MAPK8, MAPT, MARCO, MASP1, MASP2, MAVS, MBL2, MC1R, MC2R, MC3R, MC4R, MCHR1, MCHR2, MDK, MET, MIA, MICA, MICB, MIF, MLN, MLNR, MMP12, MMP9, MPL, MPO, MR1, MSR1, MSTN, MTNR1A, MTNR1B, MUC4, MUC5AC, MX1, MX2, MYDGF, NAMPT, NCK1, NCK2, NCOR2, NCR1, NCR2, NCR3, NDP, NDRG1, NEDD4, NENF, NEO1, NFAT5, NFATC1, NFATC2, NFATC3, NFATC4, NFKB1, NFKBIA, NFKBIB, NFKBIE, NFKBIZ, NFYA, NFYB, NFYC, NGF, NGFR, NLRX1, NMB, NMBR, NOD1, NOD2, NODAL, NOS1, NOS2, NOX1, NOX3, NOX4, NOX5, NPFF, NPPA, NPPB, NPPC, NPR1, NPR3, NPY, NR0B1, NR0B2, NR1D1, NR1D2, NR1H2, NR1H3, NR1H4, NR1I2, NR1I3, NR2C1, NR2C2, NR2E1, NR2E3, NR2F1, NR2F2, NR2F6, NR3C1, NR3C2, NR4A1, NR4A2, NR4A3, NR5A1, NR5A2, NR6A1, NRAS, NRG1, NRG2, NRG3, NRG4, NRP1, NRP2, NRTN, NTF3, NTF4, NTS, NUDT6, OAS1, OASL, OBP2A, OBP2B, OGFR, OGN, OLR1, OPRD1, OPRK1, OPRL1, OPRM1, ORM1, ORM2, OSGIN1, OSM, OSMR, OSTN, OXT, OXTR, PAEP, PAK1, PAK2, PAK3, PAK4, PAK5, PAK6, PCSK1, PCSK2, PDCD1, PDF, PDGFA, PDGFB, PDGFC, PDGFD, PDGFRA, PDGFRB, PDGFRL, PDIA2, PDIA3, PDK1, PDYN, PENK, PF4, PF4V1, PGC, PGF, PGLYRP1, PGLYRP2, PGLYRP3, PGLYRP4, PGR, PGRMC2, PI15, PI3, PIK3CA, PIK3CB, PIK3CD, PIK3CG, PIK3R1, PIK3R2, PIK3R3, PIK3R5, PLA2G2A, PLAAT4, PLAU, PLAUR, PLCG1, PLCG2, PLSCR1, PLTP, PLXNA1, PLXNA2, PLXNA3, PLXNA4, PLXNB1, PLXNB2, PLXNB3, PLXNC1, PLXND1, PMCH, PML, PMP2, PNOC, POMC, PPARA, PPARD, PPARG, PPBP, PPIA, PPP3CA, PPP3CB, PPP3CC, PPP3R1, PPP3R2, PPP4C, PPY, PRDX1, PRDX2, PRF1, PRKCA, PRKCB, PRKCG, PRKCQ, PRL, PRLH, PRLHR, PRLR, PROC, PROCR, PROK1, PROK2, PRTN3, PSMB8, PSMC1, PSMC2, PSMC3, PSMC4, PSMC5, PSMC6, PSMD1, PSMD10, PSMD11, PSMD13, PSMD14, PSMD2, PSMD3, PSMD4, PSMD5, PSMD6, PSMD7, PSMD8, PSME1, PSME2, PSME3, PSPN, PTAFR, PTGDR, PTGDR2, PTGDS, PTGER1, PTGER2, PTGER3, PTGER4, PTGFR, PTGS2, PTH, PTH1R, PTH2, PTH2R, PTHLH, PTK2, PTK2B, PTN, PTPN11, PTPN6, PTPRC, PTX3, PYY, QRFP, R3HDML, RABEP1, RABEP2, RAC1, RAC2, RAC3, RAET1E, RAET1G, RAET1L, RAF1, RARA, RARB, RARG, RASGRP1, RASGRP3, RBP1, RBP2, RBP4, RBP5, RBP7, REG1A, REG3G, RELA, RELB, RETN, RETNLB, RFX5, RFXANK, RFXAP, RHOA, RIGI, RLN1, RLN2, RLN3, RNASE2, RNASE3, RNASE7, RNASEL, ROBO1, ROBO2, ROBO3, RORA, RORB, RORC, RSAD2, RXFP1, RXFP2, RXFP3, RXRA, RXRB, RXRG, S100A1, S100A10, S100A11, S100A12, S100A13, S100A14, S100A16, S100A2, S100A3, S100A5, S100A6, S100A7, S100A7A, S100A8, S100A9, S100B, S100G, S100P, S100Z, S1PR1, S1PR2, SAA1, SAA2, SBDS, SCG2, SCGB3A1, SCT, SCTR, SDC1, SDC2, SDC3, SDC4, SECTM1, SEMA3A, SEMA3B, SEMA3C, SEMA3D, SEMA3E, SEMA3F, SEMA3G, SEMA4A, SEMA4B, SEMA4C, SEMA4D, SEMA4F, SEMA4G, SEMA5A, SEMA5B, SEMA6A, SEMA6B, SEMA6C, SEMA6D, SEMA7A, SEMG1, SEMG2, SERPINA3, SERPIND1, SFTPA1, SFTPA2, SFTPD, SH2D1A, SH2D1B, SH3BP2, SHC1, SHC2, SHC3, SHC4, SKIC2, SLC10A2, SLC11A1, SLC22A17, SLC29A3, SLC40A1, SLIT1, SLIT2, SLPI, SLURP1, SOCS1, SOCS3, SOD1, SORT1, SOS1, SOS2, SP1, SPAG11A, SPAG11B, SPINK5, SPP1, SRC, SST, SSTR1, SSTR2, SSTR5, STAB2, STAT1, STAT3, STC1, STC2, STING1, SYK, SYTL1, TAC1, TACR1, TAFA1, TAFA2, TAFA3, TAFA4, TAFA5, TANK, TAP1, TAP2, TAPBP, TAPBPL, TBK1, TCF7L2, TCHHL1, TEC, TEK, TFR2, TFRC, TG, TGFA, TGFB1, TGFB2, TGFB3, TGFBR1, TGFBR2, TGFBR3, THBS1, THPO, THRA, THRB, TIE1, TINAGL1, TK2, TKFC, TLR1, TLR2, TLR3, TLR4, TLR7, TLR8, TMPRSS6, TMSB10, TMSB15A, TMSB15B, TMSB4X, TMSB4Y, TNC, TNF, TNFAIP3, TNFRSF10A, TNFRSF10B, TNFRSF10C, TNFRSF10D, TNFRSF11A, TNFRSF11B, TNFRSF12A, TNFRSF13B, TNFRSF13C, TNFRSF14, TNFRSF17, TNFRSF18, TNFRSF19, TNFRSF1A, TNFRSF1B, TNFRSF21, TNFRSF25, TNFRSF4, TNFRSF6B, TNFRSF8, TNFRSF9, TNFSF10, TNFSF11, TNFSF12, TNFSF13, TNFSF13B, TNFSF14, TNFSF15, TNFSF18, TNFSF4, TNFSF8, TNFSF9, TOR2A, TPM2, TPT1, TRAF3, TRH, TRHR, TRIM22, TRIM27, TRIM5, TRPC4AP, TSHB, TSHR, TSLP, TUBB3, TXK, TXLNA, TYK2, TYMP, TYROBP, UBR1, UBXN1, UCN, UCN2, UCN3, ULBP1, ULBP2, ULBP3, UMODL1, UNC93B1, UTS2, UTS2B, VAV1, VAV2, VAV3, VCAM1, VDR, VEGFA, VEGFB, VEGFC, VEGFD, VGF, VIM, VIP, VIPR1, VIPR2, VTN, WFDC2, WFIKKN1, WNT5A, XCL1, XCL2, XCR1, ZAP70, ZC3HAV1, ZC3HAV1L, ZYX
